Paper: PMC13543898
Gene lists read by software from the paper's tables and supplementary files (Rummagene). Names were converted to human gene symbols, whatever the organism studied; row order is not kept.

Column: mmc1.pdf-0-Gene
Genes (39): GPC3, UBC, A2M, H2AZ1, ADGRL4, COL3A1, NPM1, EGFL6, DLK1, RPL4, EIF1, EPAS1, BTF3, HMGB1, LDB2, SOD2, ADAMTS9, CD59, FLT1, IFI27, LDHB, CDH11, COL6A2, EEF1B2, EGFL7, PTPRB, MT2A, TM4SF1, PLAGL1, EMCN, HNRNPA1, HGF, RPSA, AIF1, JUND, SERPINE2, FN1, NFKBIA, PECAM1

Column: mmc1.pdf-1-Gene
Genes (36): FSTL1, RPS3, COL6A2, TUBA1B, STMN1, SMIM24, COL6A3, MACROH2A1, BLVRB, DCN, FBLN1, CYTL1, AIF1, PRSS57, HMGA1, SEPTIN6, NPM1, HNRNPA1, RPL3, LUM, SPINK2, PRDX2, TYMS, SERPINB1, COL1A2, HINT1, RACK1, SERPINF1, HSP90AB1, HOPX, RPS17, ATP5IF1, ENO1, RPS4X, RPLP1, COL6A1

Column: mmc1.pdf-2-Gene
Genes (33): CAV1, IGFBP7, HMGB1, ACKR1, HLA-E, PLVAP, TM4SF1, IFI27, COL6A1, GSN, COL1A2, SPARCL1, YBX1, DCN, CXCL14, COL6A2, TAGLN2, TALDO1, PLEK, RPS24, SOD3, GNG11, H3-3A, PTMA, ITGA2B, C1S, S100A6, CDK6, RPS23, EEF1B2, CD164, CTSK, CD59

Column: mmc1.pdf-3-Gene
Genes (38): HMGB1, YWHAE, MEF2C, CREB3L1, LIN28B, MAFF, MECOM, HNRNPA1, TCF4, SOX17, PITX2, NFE2, ERG, EZR, ETS1, UBB, ID1, EPAS1, NFIB, XRCC1, NPDC1, RAN, CD59, KLF6, SOX4, ENO1, RPS10, HMGA1, JUND, PEG3, ATF3, PLAGL1, PDLIM5, NME1, ETS2, ELK3, HAND2, TCF21

Column: mmc1.pdf-4-Gene
Genes (32): HNRNPA1, CEBPD, RPL6, GATA1, ENO1, HMGB1, KLF1, HMGA1, PRRX1, YBX1, TCF4, NFIA, NME1, RPS4X, BCL11A, ARID5B, SOX4, NAP1L1, HHEX, MSI2, PARP1, MYB, LMO2, ZBTB20, LYL1, APEX1, EGR1, RBFOX2, HMGB2, PLAGL1, TWIST2, RPL35

Column: mmc1.pdf-5-Gene
Genes (29): ANXA1, XG, HMGB1, NPDC1, PRNP, LMO2, TWIST1, PRRX2, SOX7, ETV6, OSR2, NFE2, TAL1, ENO1, ZNF385D, PRRX1, CD59, XBP1, ID1, YBX1, EPAS1, RBM3, KLF4, TAGLN2, MSI2, TCF4, NFIX, ELK3, ETS2

Column: mmc1.pdf-6-Gene
Genes (5): GFI1B, STAT5A, REL, GATA2, FOS
